Paper: PMC9008738
Gene lists read by software from the paper's tables and supplementary files (Rummagene). Names were converted to human gene symbols, whatever the organism studied; row order is not kept.

Column: Table_8.xlsx-Sheet_1-Unnamed_1
Caption: with SCLC, of which 104 lncRNAs were upregulated and the remaining lncRNAs were downregulated (**Supplementary Table S8**)  Click here for additional data file
Genes (252): ACSBG2 ACTN1 ACTRT1 AFG3L2 AGL AGO2 AKR1B1 AKR1D1 ALB ALK ANKRD26 ANKRD30BL ANKRD34B ANKRD55 ARF6 ARSB ARSI ASPSCR1 ASXL1 AUTS2 BCDIN3D BCOR BEND6 BMP6 BMPER BOD1 BRD1 C10orf90 C1orf185 C2orf15 C8G CBR3 CCDC125 CCL27 CCM2 CCNB1IP1 CD3E CD9 CDH11 CDH18 CDY1 CENPV CERS3 CGAS CHD9 CHIC1 COQ4 CPAP CROCC CRYBB1 CSNK2A1 CWC25 CYBC1 CYRIA DARS1 DARS2 DIMT1 DKK1 DLX6 DNAJB6 DPH5 DSCC1 DTNBP1 DTWD2 DUSP22 DUSP26 E2F8 EGFR ELOA EMC2 EPS15 ERAL1 EXOC5 FAM156A FAM50B FBLN1 FBXL3 FBXO22 FER1L6 FILIP1L FOXA2 FOXL2 GCNT1 GDA GDF7 GEMIN5 GGCT GLB1L2 GLRA1 GPC1 GPHRB GPR183 GRAP GRIA2 GSDMC HAND2 HIPK2 HMGB3 HNRNPA2B1 HPGDS HRH4 IGIP ING1 INTS9 IRF2BPL ITPKB KANK3 KCNMB1 KDM6A KIF2B KL KLF6 KLHL18 KLRG2 KRABD2 KRCC1 KRR1 LARP6 LCOR LMNTD2 LOC102723475 LPP LRATD2 LRRTM3 LTF MAFB MAMDC2 MAMDC4 MB MC5R MED13 MID1IP1 MLLT10 MMRN1 MNX1 MOCS3 MROH7 MTPAP MUL1 MYH13 NCOA3 NDFIP2 NFAT5 NHLH2 NIF3L1 NLRC4 NMU NNT NPSR1 NSMCE4A NTSR2 NUTM2A OAF OR4A5 OR9A2 ORC3 OVCH1 PABPC4L PAPPA PDK3 PEPD PGPEP1L PJA1 PLK2 POLE4 POLR2B POP5 PPDPFL PRIMPOL PRL PROK1 PRR14L PSD4 PTGIS PTH2R PTK2 R3HCC1L RAB23 RAD51 RAMAC RANBP9 RIMBP3 RLIM RPIA RPP25 RPRML RPS27L RTCA RTP4 RYR2 SAMD11 SCGB3A1 SENP2 SEPTIN7 SERP1 SHC3 SHF SLC1A4 SLC24A1 SLC25A25 SLC2A3 SLC35F5 SLC39A11 SMAD6 SNX33 SP9 SPATA31A7 SRSF12 SSTR1 STING1 STT3A TAFA5 TDP1 TENM3 TFAP2A TMEM106A TMEM109 TMEM86A TMPRSS2 TMTC3 TOMM20 TP53BP2 TP53TG3 TPBG TPT1 TRAF5 TRIM28 TRIM38 TRPM2 TSLIG1 TSPY10 TTC21A UBASH3A UBE2H UBE2N USP34 VGLL4 WAC WDR38 WFIKKN2 WNT4 XPO7 ZDHHC6 ZFAND1 ZIC3 ZNF100 ZNF146 ZNF460 ZNF521 ZNF536 ZNF585B ZNF705A

Column: Table_4.xlsx-Sheet_1-Unnamed_1
Caption: plasma and LUH plasma and 1,762 lncRNAs (688 upregulation, 1,074 downregulation) were differentially expressed (**Supplementary Table S4**)  Click here for additional data file
Genes (1296): A1BG AADAT AARS1 ABCA1 ABCA12 ABCC10 ABCD3 ABHD12 ABI3 ABO ABT1 ACAA1 ACKR3 ACOD1 ACTL7B ACTR1B ACTR3C ACTRT1 ADA ADAM22 ADAMTS12 ADAMTS9 ADCY9 ADGRA2 ADGRA3 ADGRL3 ADRB2 AEBP2 AFG2B AFG3L2 AGA AGO2 AGRP AGTPBP1 AIG1 AK4 AK6 AKAP7 AKR1B1 AKR1D1 AKT1 ALB ALDH1B1 ALDH3B1 ALDH7A1 ALG12 AMIGO2 AMN1 AMPH AMY1B ANAPC7 ANKDD1B ANKRD18B ANKRD26 ANKRD29 ANKRD30B ANKRD30BL ANKRD33 ANKRD36B ANKRD42 ANKRD65 ANKS4B ANXA2R AP1S2 AP2A2 AP3M2 APIP APMAP APOB APOC3 APPL2 ARC ARF4 ARF6 ARHGAP10 ARHGAP15 ARHGAP26 ARHGAP6 ARHGEF10L ARHGEF26 ARL4A ARRDC4 ARSF ARSI ARSJ ARX ASB1 ASH1L ASPH ASPHD1 ASXL1 ATAD2B ATAD5 ATG2B ATG4C ATL2 ATP11A ATP11B ATP2B1 ATP2B2 ATP6V0D2 ATP6V1C1 ATP6V1D ATP6V1E1 ATP8A1 AUH AZIN1 B3GALT5 B4GALNT3 B9D2 BAG3 BCL11A BIRC2 BLID BMP6 BMPER BNIP1 BNIP2 BNIP3 BOD1L1 BPHL BRD1 BRF2 BRI3BP BRME1 BST2 BTD BTG4 BUB3 BZW1 C10orf90 C12orf75 C18orf54 C19orf44 C1QL3 C1QTNF1 C1orf50 C8G C9orf50 CA4 CAAP1 CABLES2 CADM1 CALCB CALM2 CALML3 CALML6 CAMKK2 CAMKMT CAMTA1 CANT1 CAPN13 CAPN2 CAPNS1 CBX5 CBY3 CCDC157 CCDC175 CCDC184 CCDC200 CCDC85A CCDC87 CCKAR CCL1 CCL25 CCNB1IP1 CCNI CCNK CCNL1 CCNL2 CCR8 CCT8 CD177 CD38 CD40LG CD46 CD5 CD9 CDC27 CDC42BPA CDC73 CDH4 CDH5 CDH6 CDH7 CDPF1 CDY1 CDYL CELF2 CEP120 CEP43 CES5A CFAP74 CFH CFL1 CGB5 CHADL CHIC1 CHIC2 CHMP4C CHORDC1 CHRNA7 CHST7 CIMAP1D CKAP2L CLASP2 CLCN3 CLCNKB CLDN10 CLDN11 CLDN15 CLDN23 CLEC2L CLN6 CLSTN2 CLXN CMPK2 CNBD1 CNDP1 CNNM1 CNOT2 CNOT9 CNPY1 CNTNAP3B COA3 COA4 COA6 COIL COL8A1 COL8A2 COL9A2 COMMD10 COQ2 COX10 CPA6 CPAP CPNE4 CPNE8 CRACR2A CREB3L4 CROCC CROT CRTC3 CRYL1 CSE1L CSPG4 CSRNP3 CSTF3 CTBS CTCFL CTSV CTXND2 CWC25 CXorf51B CYBB CYFIP1 CYP1B1 CYP2W1 CYP4B1 CYRIA CYYR1 DAAM2 DAB2 DAD1 DAP DAPP1 DARS1 DARS2 DAZAP2 DCAF12L2 DCDC2C DCTD DCUN1D3 DDR2 DDX11 DDX18 DEFB116 DENND11 DERA DERL1 DHRS4L2 DHRS7 DHX38 DIAPH2 DIAPH3 DICER1 DIP2A DIPK1C DIRAS2 DLG5 DLGAP4 DLX2 DNAH12 DNAJB4 DNAJB5 DNAJB7 DPH5 DPH7 DPP4 DR1 DRC8 DRD5 DRICH1 DSCC1 DTNBP1 DUSP11 DUSP22 DUSP26 DUX4 DYDC1 DYM DYNC1H1 DYNC1I1 DYNLL2 DYRK2 E2F3 E2F6 E2F8 ECI2 EDDM13 EEF2 EEF2KMT EEPD1 EFCAB11 EFHD1 EFR3A EGLN2 EGR2 EIF2AK3 EIF2AK4 EIF3A EIF4EBP3 ELF1 ELFN1 EMP2 ENPP1 ENTPD3 EPB41L1 EPN2 ERAL1 ERC1 ERGIC1 ERGIC2 ERICH3 ERLEC1 ERVW-1 ESCO1 ESR2 ESRP1 ESRRB ETF1 EXOC3 EXOSC1 EXOSC9 EXTL3 F11 F13A1 F3 FAAH2 FAM124A FAM133A FAM149B1 FAM156A FAM171B FAM241A FAM3B FAM47A FAM47E FAM50B FAM86B2 FAM9B FAS FAT4 FBLN1 FBN1 FBXL16 FBXL19 FBXO11 FBXO17 FBXO28 FBXO33 FCHSD2 FDX1 FER FGGY FJX1 FLT3 FLT4 FNTB FOXC1 FOXD2 FOXD4L3 FOXD4L5 FOXD4L6 FOXG1 FOXL2 FOXP1 FRG1 FRG2 FRMD6 FRRS1L FSCN2 FTCD FYB2 FZD4 GABPA GABRG1 GALNT15 GAMT GAPDH GARRE1 GATA3 GATA6 GBE1 GCNT1 GDA GDF7 GEMIN8 GGCT GGPS1 GGTLC1 GLB1 GLE1 GLI2 GLRB GLRX5 GMDS GMFB GNG11 GOLGA7B GOLGA8F GOLGA8K GOLPH3L GOSR2 GPA33 GPC1 GPD2 GPHRB GPR12 GPR156 GPR180 GPR183 GPR27 GPR31 GRAMD2B GRIFIN GRIK1 GRIN3A GRIP1 GRK2 GRSF1 GSDMC GSN GSTP1 GTF2H2 GUCA1C GUCD1 GUF1 GULP1 H1-8 H2AC13 H2BW1 H3-5 H4C16 HAAO HABP4 HACD2 HAPSTR1 HDAC2 HDDC2 HECTD2 HEPH HERC5 HERC6 HERPUD2 HEXA HEYL HLTF HMGB3 HMX1 HNF1A HNRNPA0 HNRNPA3 HNRNPF HOOK1 HPGDS HRCT1 HRH4 HS3ST3A1 HSD11B1 HSD17B2 HSF2 HTR1B HTR3B HYOU1 IAH1 ICA1 ID2 IDE IDS IER3 IFITM2 IFT20 IFT46 IFT74 IGSF10 IGSF11 IKZF2 IL11RA IL16 IL31RA IL3RA ILK ILRUN INAFM1 ING1 INHBA INPP5A INSIG1 INTS12 IPMK IPO9 IRF1 IRS1 IRS2 IRX3 ISCU ITGA9 ITPKB ITPR3 JAK1 JAM3 JARID2 JMJD1C JUN KANTR KBTBD3 KBTBD8 KCNK9 KCNMB1 KCNT2 KDM1A KDM4A KDM4C KDM6A KDR KHDC3L KHDRBS1 KHDRBS3 KHNYN KIAA0930 KIAA1210 KIAA1328 KIF20B KIF26A KLC2 KLF6 KLHL14 KLHL5 KLHL6 KMT2E KRABD2 KRABD4 KRCC1 KRR1 KRTAP5-1 LAMB3 LAT LCLAT1 LCMT1 LCMT2 LCOR LCTL LEF1 LEKR1 LGALSL LGR6 LHFPL3 LIMD1 LIMS4 LINC02210-CRHR1 LINGO2 LIPE LIPI LMNB1 LMNTD2 LOC102723475 LONP2 LPA LPCAT1 LPP LRATD2 LRCH2 LRG1 LRP11 LRP5 LRRC38 LRRC74B LRRFIP1 LRRTM4 LRTM1 LSAMP LSMEM1 LTBP3 LTF LURAP1L LY86 LZIC M1AP MAB21L1 MAD2L1BP MAF MAFB MAK16 MALT1 MANEA MAP10 MAP1LC3B2 MAPKAP1 MARCKS MB MBTPS2 MCF2L MCPH1 MDFI MDFIC MDGA1 MDGA2 MDH2 ME3 MECR MED13 MED13L MED4 MEF2C MEIS1 MEP1B MESD MEST METAP1 METRNL METTL14 METTL26 MFAP5 MFSD8 MGST3 MICALL2 MICOS10 MID1 MIF MIOS MISFA MMD MMRN1 MNX1 MOAP1 MOCOS MOCS3 MON2 MORF4L2 MPEG1 MPPE1 MROH2A MRPL19 MRPL55 MRPS11 MRPS22 MRPS9 MSANTD3 MSLN MTHFSD MTMR6 MTUS2 MUC15 MUC20 MUC4 MUC5B MUL1 MYEOV MYL4 MYO16 MYO1D MYO6 MYOM1 MYOM2 N4BP2 NAALADL2 NABP1 NADSYN1 NAP1L2 NAP1L3 NAPG NBPF1 NCAPG2 NCBP2 NCOA4 NDUFA10 NDUFAF8 NDUFB4 NDUFS5 NDUFV1 NECAB1 NECAP2 NECTIN1 NEFL NEO1 NFAT5 NFE2L2 NFKBIA NHERF1 NIF3L1 NIM1K NKAIN3 NKAP NKD2 NLRP12 NLRP3 NMD3 NMU NNT NOL4 NOX3 NPBWR1 NPC1 NPIPA1 NPIPA7 NPTX1 NPY NPY5R NR2F2 NR5A2 NRIP1 NSMCE4A NTF3 NTM NTMT1 NTSR2 NUTM2A NUTM2E NXPH1 NXPH2 OAZ3 OCIAD2 OCRL ODAPH ODF4 OLFM4 OMG OPCML OPHN1 OPRD1 OR13C4 OR13H1 OR4A5 OR4C46 OR4F29 OR4F3 OR5H15 OR9A2 ORC3 OTOA OTOGL OTOL1 OTUD4 OTX2 P4HA2 PADI6 PALM2AKAP2 PANK3 PARD6B PARN PAWR PAX8 PAX9 PBDC1 PCBP1 PCDH8 PCP4L1 PDE3B PDE4A PDGFA PDGFD PDK3 PDLIM4 PDRG1 PDYN PDZD7 PDZD9 PEDS1 PEPD PERP PEX6 PFKFB3 PFKP PGS1 PHACTR3 PHETA1 PHF14 PHIP PIGB PIGBOS1 PIK3C3 PIK3IP1 PIK3R1 PIK3R4 PINX1 PITPNB PITRM1 PITX1 PIWIL3 PIWIL4 PJA1 PKD1L3 PLAT PLCD1 PLCE1 PLCL1 PLCXD1 PLD1 PLGLB1 PLK1 PLPP2 PLPPR3 PNO1 POLDIP3 POLE4 POMT1 POTED POTEH POTEI POU5F1 PPIAL4F PPIL2 PPP1R26 PPP4R3C PPP6R1 PRAG1 PRDM13 PRDM7 PREX1 PRIM2 PRKAR2A PRKD1 PRL PROC PRODH PROK1 PRPF18 PRR14L PRR20C PRRX1 PRSS27 PSG3 PSG7 PSMA2 PSMD7 PSMG1 PTGDR PTN PTP4A2 PTPA PTPN20 PTPN4 PTPRE PTPRN2 PUS7 PXDC1 PXDN PYCARD PYURF QRFP QTGAL RAB11B RAB11FIP5 RAB15 RAB1A RAB23 RAB28 RAB5B RAD1 RAD51 RAD52 RALA RAMP2 RAP2B RASGRP3 RBKS RBM11 RBM12B RBM22 RBM27 RBM28 RBMS3 RCBTB2 RCL1 RDH13 RELCH RFWD3 RFX7 RGMA RGPD1 RGPD4 RGS1 RGS5 RHOU RHOXF1 RIMBP3 RIMKLB RIMS3 RIPK1 RIPOR1 RIPOR3 RMDN2 RMND5A RNASEH1 RNASET2 RNF113B RNF125 RNF144A RNF217 ROBO2 ROPN1B RPE RPGR RPIA RPL17 RPL19 RPL24 RPL34 RPLP1 RPP25 RPP40 RPS16 RPS25 RTCA RTL1 RTL9 RTP4 RTTN RUBCN RUBCNL RUMY2 RUMY4 RUNX2 RWDD3 RYR2 S100A11 S100G S1PR3 SACK1E SALL2 SAMD8 SAP30 SASS6 SBNO1 SBNO2 SBSPON SCAF11 SCEL SCGB2B2 SCGB3A1 SCN9A SEC16B SEC24C SEC24D SEC61B SELENOI SEPSECS SEPTIN7 SEPTIN9 SERAC1 SERHL2 SERP1 SERP2 SERPINA4 SERPINI1 SERTAD2 SESN3 SETD6 SFMBT2 SFRP4 SFT2D3 SGCG SGSH SH2D1A SH3GLB2 SHANK2 SHCBP1 SIPA1L3 SIRT4 SIX5 SLC16A1 SLC16A7 SLC16A9 SLC19A3 SLC1A4 SLC20A2 SLC22A1 SLC22A5 SLC24A1 SLC24A3 SLC25A27 SLC25A28 SLC25A32 SLC25A36 SLC25A37 SLC2A10 SLC2A13 SLC2A9 SLC35A3 SLC35A5 SLC35F5 SLC35G2 SLC38A8 SLC39A11 SLC39A6 SLC45A4 SLC66A3 SLC6A18 SLC6A20 SLC7A1 SLC9A3 SLC9A9 SLC9C1 SLC9C2 SLCO6A1 SLF1 SLIT2 SLITRK1 SLITRK5 SLITRK6 SMAD6 SMARCAD1 SMC5 SMIM15 SMIM17 SMIM2 SMNDC1 SMOC2 SMPD1 SNAI1 SNAPC3 SNN SNRNP35 SNRPN SNX24 SNX33 SNX8 SOCS6 SOD1 SOST SOX9 SP100 SP110 SP9 SPATA13 SPATA31A7 SPATA31E1 SPATA6 SPDYE1 SPIDR SPOCD1 SPPL2A SPRING1 SPRY2 SPRYD3 SPTLC3 SPZ1 SRGAP2C SRP14 SRRM5 SRSF12 SRSF6 SRSF7 SSTR1 SSTR2 SSTR4 ST8SIA4 STK25 STK26 STK32A STK32C STK39 STMND1 STN1 STPG2 STRBP STX3 STX4 STYX SUCLA2 SUCLG1 SUMF1 SUMO2 SUN3 SV2B SYPL2 SYT15 TAC1 TACR2 TADA1 TAF15 TAF1A TAF7 TAFA3 TAFA5 TARBP1 TASP1 TBC1D2B TBC1D30 TBC1D3F TBC1D3H TBC1D3I TBC1D8 TBPL2 TBX1 TBX15 TBX2 TCF7L2 TCP1 TCTA TDP1 TDRD3 TEAD4 TECRL TEKT4 TENM1 TENM4 TET2 TEX29 TEX44 TFAP4 TFCP2L1 TFDP1 TFEC TFF3 THAP12 THAP5 THNSL1 THOC5 THRSP TICRR TIGD4 TIGIT TIMM9 TLL1 TM2D2 TM9SF1 TMC6 TMCC1 TMEM100 TMEM109 TMEM178A TMEM252 TMEM278 TMEM62 TMEM63A TMEM65 TMPRSS2 TMTC3 TNFRSF19 TNFRSF1A TOLLIP TOR1AIP2 TP53TG3 TP53TG5 TPBG TPT1 TPTE TRABD2A TRAF5 TRIM26 TRIM28 TRIM38 TRIM62 TRNP1 TRPV2 TSFM TSHZ1 TSN TSPAN13 TSPAN15 TSSK3 TTC21A TTC9B TUBA1C TUBB2A TUBB8B TXNDC5 TZMP1 UBASH3A UBC UBE2K UBE2L5 UBE2N UBE3C UFL1 UGDH ULBP2 UMODL1 UMPS UNCX UROD USP53 USP6 UTP11 VAC14 VAMP5 VAV3 VCAM1 VCAN VGLL3 VIRMA VPREB1 VPS13B VPS33B VRK2 VTI1A VWDE VWF WASHC5 WBP4 WDHD1 WDR3 WDR38 WDR45B WDR73 WFS1 WIF1 WNT10A WRNIP1 WSB1 WSCD1 XAGE1B XCL2 XPNPEP3 XRCC2 YIF1A YWHAZ ZBED2 ZBED3 ZBTB35 ZC2HC1B ZC3H12A ZC3H12C ZCCHC17 ZCCHC7 ZDHHC15 ZDHHC6 ZEB1 ZFAT ZFP42 ZIC3 ZKSCAN3 ZMIZ1 ZNF100 ZNF124 ZNF146 ZNF18 ZNF195 ZNF221 ZNF24 ZNF280D ZNF30 ZNF337 ZNF33B ZNF345 ZNF366 ZNF423 ZNF460 ZNF485 ZNF486 ZNF503 ZNF506 ZNF510 ZNF521 ZNF528 ZNF529 ZNF536 ZNF546 ZNF569 ZNF585A ZNF585B ZNF664 ZNF680 ZNF705A ZNF705D ZNF708 ZNF717 ZNF740 ZNF800 ZNF814 ZNG1E ZNRF3 ZPR1 ZSCAN23

Column: Table_6.xlsx-Sheet_1-Unnamed_1
Caption: downregulation in plasmas with LUSC compared with negative controls (p<0.05, fold change≥1.5 or <1.5) (**Supplementary Table S6**)  Click here for additional data file
Genes (717): A1BG AADAT ABHD12 ABO ACOD1 ACP1 ACSBG2 ACTL7B ACTRT1 ADAM19 ADAMTS12 ADCY9 ADGRL3 AEBP2 AFF1 AGA AGRP AIM2 AK4 AKAP7 ALB ALDH1B1 AMIGO2 AMN1 ANKRD29 ANKRD30BL ANKRD33 ANKRD34B ANKS4B AP1S2 APBA2 APIP APOC3 APPL2 ARC ARF1 ARF4 ARHGAP26 ARHGAP28 ARHGAP6 ARHGEF26 ARL4A ARSJ ARX ASH1L ASPHD1 ATAD2B ATG2B ATG4C ATP2B1 ATP2B2 ATP6V1C1 ATP6V1D ATP6V1E1 ATP6V1E2 ATP8A1 ATXN1 AZIN1 B4GALNT3 BCL11A BEX2 BLID BMPER BOD1L1 BPHL BPY2C BRD1 BRME1 BST2 BTC C16orf78 C19orf44 C2orf69 C8orf74 CALCB CAMKMT CAMSAP2 CAPN2 CBY3 CCDC157 CCDC184 CCDC200 CCDC71L CCDC85A CCL1 CCL25 CCL27 CCNB1IP1 CD177 CD1B CD40LG CD46 CD5 CD9 CDH17 CDH4 CDH7 CDRT15L2 CDY1 CDYL CERS3 CFAP74 CFH CGAS CHAF1B CHD9 CHMP2B CHRNA7 CIMAP1D CLASP2 CLCN3 CLDN10 CLDN23 CLN3 CMBL CNBD1 CNPY1 CNTNAP3B COA3 COL8A1 COL9A2 COMMD10 CPSF6 CREB1 CREB3L4 CROT CSE1L CTSV CXCL12 CXorf51B CYBA CYBB CYP2W1 CYP4B1 CYRIA CYYR1 DAB2 DAD1 DARS1 DAZAP2 DAZL DCAF12L2 DCUN1D3 DDX18 DENND11 DHRS4L2 DHRS7 DHX15 DHX38 DIAPH2 DIP2A DLK1 DLX6 DNAH12 DNAJB4 DNAJB5 DNAJB7 DPH5 DRC8 DRICH1 DSCC1 DUSP22 DYM DYNC1I1 DYNC2I2 DYRK2 EBAG9 ECI2 EDDM13 EFEMP1 EGR1 EGR2 EIF2AK1 EIF3A EIF4EBP3 ELK4 EMP2 ENTPD5 EP300 EPB41L1 EPB41L4A EPC1 ERAL1 ERGIC2 ERICH1 ERVW-1 ETNK2 EXOC3 EXOSC9 EXTL3 F11 F11R FABP3 FAM110B FAM124A FAM156A FAM171B FAM241A FAM3B FAM47A FAM86B2 FAM9B FBN1 FBXL3 FBXO11 FBXO17 FBXO33 FGFR1OP2 FGFR2 FHIP1A FILIP1L FJX1 FMR1 FOXD2 FOXD4L5 FOXD4L6 FOXG1 FOXL2 FOXP1 FRG1 FRG2 FTCD FYB2 GALNT15 GATA3 GIMAP5 GINS1 GLB1 GLDN GLRX3 GLRX5 GMDS GMPS GNG5 GNGT2 GNL1 GPA33 GPBAR1 GPD2 GPHRB GPR183 GPR27 GPR31 GPR68 GRIK2 GRIN3A GRM1 GSDMC H1-8 H2BW1 H4C16 HAAO HAND2 HDAC2 HECTD2 HERC5 HIPK2 HLA-DRB5 HMGB3 HMX1 HNRNPA0 HNRNPA3 HOOK1 HPGDS HRCT1 HS3ST3A1 HS3ST5 HSD11B1 HSD17B7 HSF2 HTR1B HTR2C IDH1 IER3 IFT46 IGFBP1 IGSF10 IKZF2 IL16 ILRUN ING1 INPP4B INPP5A INSIG1 IRAK4 IRS1 IRS2 ITGA2 ITPR3 JARID2 JHY KBTBD3 KBTBD8 KCNT2 KHDC3L KHDRBS3 KHNYN KIAA0825 KIAA1210 KIF2B KLF3 KLF6 KLHL14 KLHL6 KPNA2 KRABD2 KRABD4 KRR1 KRTAP5-1 LCLAT1 LCOR LDB1 LEF1 LGALSL LHFPL6 LIG3 LIMD1 LIMS4 LIPI LMCD1 LOC102723475 LONP2 LRATD2 LRP11 LRTM1 LSMEM1 LY86 M1AP MAB21L1 MAD2L1BP MAFB MAK16 MAP1LC3B2 MAPKAP1 MASP1 MB MBTD1 MBTPS2 MC5R MCF2L MCM10 MDGA2 MED13 MED13L MEIS1 MESD MEST METTL14 MFSD8 MID1IP1 MIF MIMS1 MIOS MLXIP MNMIP1 MNX1 MOAP1 MORF4L2 MPEG1 MPHOSPH8 MRPL3 MRPL55 MRPS11 MTHFSD MTRF1 MTUS2 MUC15 MUC20 MUC4 MUC5B MUL1 MYF5 MYL4 MYLK4 MYO16 MYO1D MYO6 MYOM1 MZT2B NAALADL2 NAP1L2 NBEA NBPF3 NCAPG2 NCOA4 NDFIP1 NDFIP2 NDUFA10 NECAB1 NECAP2 NEFM NEO1 NHLRC3 NIF3L1 NIM1K NKAP NKD1 NLRC4 NLRP12 NMB NMD3 NMU NOL4 NOX3 NPBWR2 NPIPA1 NPIPA7 NPSR1 NPY5R NR2F2 NR2F6 NRG1 NTM NTMT1 NUTM2A NXPH1 NXPH2 OAF ODAPH OIP5 OLFM4 OR13C4 OR4A5 OR4C46 OR4F16 OR5A2 OR5H15 OR9A2 ORC3 OST4 OTOGL OTUD4 OTX2 OVCH1 PADI6 PALM2AKAP2 PAM PAPPA PAWR PAX8 PAX9 PCBP1 PCDH10 PCDH20 PCDH8 PCDH9 PDZD9 PEDS1 PERP PEX6 PFKP PGS1 PIK3R1 PITPNB PITPNC1 PITRM1 PIWIL3 PIWIL4 PJA1 PKIG PLCD1 PLD1 PNO1 POMP POMT1 POTEH POTEI POU5F1 PRAG1 PRB4 PRIM2 PRKAR2A PRKD1 PRL PROKR2 PRR20C PSG3 PSMG1 PTBP2 PTGDR PTPA PTPN1 PTPN14 PXDN QRFP RAB11B RAB15 RAB23 RAMP2 RAP2B RASGRP3 RBBP6 RBKS RBM11 RBM12B RBM22 RBM27 RBPMS RFX7 RGMA RGPD1 RGPD4 RGS5 RGS9 RHEX RHOXF1 RIMBP3 RIMKLB RIMS3 RMND1 RNASEH1 RNASET2 RNF125 RNF217 RNF24 RNF39 ROPN1B RPGR RPIA RPL21 RPP40 RPRML RRS1 RTL9 RTP4 RTTN RUBCNL RUMY2 RYR2 S100G S1PR3 SAMD8 SAMTOR SCGB2B2 SCGB3A1 SEC16B SEC23A SEC24C SELENOI SEPTIN9 SERHL2 SERP1 SERPINI1 SETD6 SFRP4 SFT2D3 SGCG SGTB SH2D1A SHCBP1 SIPA1L3 SLC16A7 SLC19A3 SLC1A4 SLC20A2 SLC25A28 SLC25A32 SLC25A36 SLC2A9 SLC35D1 SLC35F5 SLC35G3 SLC39A11 SLC39A6 SLC6A4 SLC9A3 SLC9C2 SLCO6A1 SMARCAD1 SMC5 SMIM2 SMOC2 SMYD3 SNAI1 SNRNP35 SNRPN SORCS1 SOST SOX21 SP100 SP110 SP9 SPATA6 SPIDR SPRED2 SPRY1 SPRYD3 SPTBN2 SPTLC3 SPX SPZ1 SQOR SRGAP2C SRP14 SRSF12 SSR3 SSTR1 STEAP1B STK25 STK26 STK32A STK39 STMND1 STN1 STX4 STYX SUMF2 SV2B TAC1 TACC2 TAFA3 TASL TASP1 TBC1D22A TBC1D30 TBC1D8 TBPL2 TBX15 TCIRG1 TCP1 TCTA TDP1 TDRD3 TENM1 TENM4 TET2 TEX29 TFAP4 TFCP2L1 TFEC TFF3 THAP12 THAP5 THNSL1 TIGD4 TIMM9 TMCC1 TMEM100 TMEM106C TMEM167A TMEM178A TMEM278 TMPRSS2 TMTC3 TMTC4 TNK2 TP53TG3 TP53TG3F TPBG TRAF5 TRHDE TRIM28 TRIM38 TRMT2B TRPV2 TRUB2 TSN TSPYL5 TSSK3 TTC24 TTC28 TTC9B TTPAL TUBA1C UBE2K UFL1 UGDH UROD UTP23 VAC14 VAMP5 VN1R2 VPS33B VRK2 VSTM2B WDR26 WRNIP1 WSB1 WSCD1 XCL2 XRCC2 ZBED3 ZBTB35 ZBTB41 ZC2HC1B ZC3H18 ZCCHC17 ZCCHC7 ZDHHC15 ZDHHC9 ZEB1 ZFAT ZKSCAN3 ZMAT3 ZMIZ1 ZNF100 ZNF33B ZNF345 ZNF503 ZNF510 ZNF541 ZNF546 ZNF582 ZNF585A ZNF585B ZNF680 ZNF705A ZNF705D ZNF708 ZNF727 ZNF782 ZNF800 ZNF814 ZNF852 ZNF91 ZPBP ZSCAN23

Column: Table_3.xlsx-Sheet_1-Sdownplementary_Table_3_The_significant_differential_expression_of_genes_between_lung_adenocarcinoma_and_lung_hamartoma_adx_adenocarcinoma_x_blx_hamartoma_x
Caption: and a total of 806 differentially expressed mRNAs were identified in the peripheral blood (**Supplementary Table 3**)  Click here for additional data file
Genes (738): A1CF A2M A4GALT ABCC2 ABCC3 ABCC9 ABCD1 ABHD2 ACACB ACAP2 ACHE ACSM2B ACTN1 ACTN2 ADAM12 ADGRF5 ADRA1D AFF2 AGPS AGXT AHDC1 AKAP17A AKAP6 AKR1B10 AKR1C2 AKR1C3 AKT2 ALB ALDH1A1 ALDH3A2 ALDOB ALPK2 ALPK3 AMBP AMMECR1L ANK2 ANK3 ANKRD17 ANKRD31 ANKRD35 ANPEP APBA2 APBB1IP APOA2 APOB APOBR APOC2 APOE APP AR ARC ARF1 ARHGAP24 ARHGAP29 ARHGAP39 ARHGEF33 ARID3B ARIH1 ARSJ ASPH ASXL2 ASXL3 ATF5 B2M B3GALT6 BANP BASP1 BCAP29 BCAR1 BCL2L13 BDKRB2 BHMT2 BICRAL BMPER BNC1 BNC2 BOD1L2 BPNT2 BRCA1 BRD2 BRD3 BRWD3 BSN BTRC C17orf107 C3 CA11 CABIN1 CACNA1G CALHM1 CALR CAMKK2 CAMSAP2 CAMSAP3 CASKIN2 CAVIN2 CBS CCDC166 CCSER2 CCT3 CD2BP2 CD63 CDC42EP1 CDC42EP3 CDCA2 CDH22 CDH6 CDK13 CDK5R2 CDR2 CEBPE CELF2 CEP170 CEP170B CEP250 CES2 CFAP65 CFH CHGA CHKA CHRM1 CHRNA4 CIZ1 CKAP4 CLCN4 CLHC1 CLMN CLSPN CLSTN1 CLU CMYA5 CNOT6L CNP CNTNAP3B COBLL1 COL18A1 COL4A2 COLGALT1 COPA COPG1 CP CPLX2 CPS1 CPT1A CREG2 CRIP2 CRP CRYBG3 CS CSF1 CSPG4 CTSZ CUL3 CYB5R3 CYRIB CYTIP DAAM2 DAB2IP DAXX DBT DCC DCDC2 DFFA DGLUCY DIRAS1 DISP1 DLGAP1 DLGAP4 DMXL2 DNAJC15 DNAJC21 DOK6 DONSON DPP9 DSEL DYNC2I1 ECHS1 EEPD1 EGR3 EHMT2 EIF1 EIF3C ELAVL3 ELFN1 ELFN2 EMILIN1 ENTPD1 EPHA10 EPHX1 ERC1 ERCC4 ERCC5 ERMN ERP29 ESPL1 ETS2 EVPL EXOC3 EXOC7 F13A1 FAIM2 FAM120A FAM120C FAM161B FAM171A1 FAM199X FAN1 FASTKD5 FAXC FBLN2 FBXL18 FBXO44 FBXO45 FCGBP FEM1B FGA FGB FGG FGL1 FKRP FLRT2 FLT1 FNDC3B FOXC2 FOXD1 FOXE1 FOXM1 FRMPD1 FSIP2 FUCA2 FXR1 FYCO1 FZD3 G6PD GABBR2 GABRA4 GAN GAS7 GATA6 GATD1 GBF1 GBP5 GC GCN1 GCNA GLYCTK GMEB2 GNA11 GNB1 GNS GOLGA6A GOLGA6L1 GOLGA6L2 GOLGA6L6 GPANK1 GPAT4 GPATCH2L GPATCH4 GPI GPR101 GPR135 GPR88 GPRIN2 GPSM1 GRIN3A GRM5 GSTA1 GTF2F1 GUCY1A1 GUK1 H4C5 HABP2 HADHB HDAC5 HELZ2 HEXB HIC2 HIVEP1 HLA-A HLA-DPB1 HMGCS2 HMGN1 HNRNPAB HOXB3 HOXB9 HP HPD HS6ST3 HSP90B1 HSPA12A HSPA5 HSPA9 HTR1A HTR2C HYCC1 HYOU1 ICMT IDH2 IFFO2 IFI30 IFITM3 IFT22 IGF1 IGF2 IGF2R IGFN1 IL16 IL1R1 IL20RA IL2RB ILRUN INA INAFM2 INO80D INPP5D INSR INSYN2B INTS3 IQCE IRAK3 IRF1 ITGAL ITGB2 ITIH1 ITIH2 ITIH3 ITM2B ITPK1 ITPR3 IWS1 JADE1 JAM2 JDP2 JMY KALRN KANK2 KBTBD11 KCNG1 KCNS2 KIAA1549L KIAA2013 KIF13B KIF21B KIF26A KLHDC10 KLHL42 KMT2B KNG1 KRT18 LARP1 LARP4B LATS2 LCOR LGI2 LHFPL4 LITAF LMAN2 LMO2 LONP1 LOXHD1 LRPAP1 LRRC10B LRRC37A2 LRRC37A3 LRRC73 LRTM3 LZTS1 LZTS3 MAF MAFK MAGI2 MAGI3 MAMLD1 MAP3K14 MAP7D2 MAPK14 MAPKBP1 MAST3 MAT1A MBD2 MCL1 MCM2 MCM3 MCM3AP MDFIC MED1 MED13L MEGF8 MFAP3 MFSD6 MGAT1 MGAT4B MGLL MGST1 MICAL2 MKLN1 MN1 MOBP MRPL9 MSL2 MSTO1 MTX1 MUC4 MYCL MYH14 MYH3 MYLK MYO18A MYO18B MYO6 MYT1 N4BP3 NAA50 NACAD NACC1 NAIP NBEA NCOA1 NCOA6 NCOA7 NCOR2 NDNF NDOR1 NECTIN1 NEXMIF NFAT5 NFE2L1 NFE2L3 NFIA NFIC NFYA NHS NOL9 NOMO3 NOTCH1 NRARP NRBP1 NRXN1 NSL1 NUCB1 NUGGC NUTM2B OBSCN OGFOD3 OLIG1 OR10W1 OSBP OTUD1 OTUD4 OTULINL PALM3 PANK3 PANX2 PAPPA PCDH1 PCDH17 PCDH7 PCDHB2 PCDHB9 PCF11 PCLO PCNT PCNX1 PCSK6 PDE4A PDIA4 PDLIM5 PELI2 PELI3 PGAM1 PHACTR2 PHLDA1 PHRF1 PI4KA PIAS2 PIGR PIP5K1C PITPNM3 PKD1 PLAAT5 PLAT PLCH2 PLCXD3 PLEKHA4 PLEKHA6 PLG PLIN4 PLOD2 PLS3 PLXNB1 PLXND1 PML POFUT3 POLD3 POU6F1 PPBP PPL PPM1A PPM1E PPP1R10 PPP1R18 PPP4R3B PRAG1 PRDX1 PRDX6 PRICKLE3 PRLR PROS1 PRR12 PRR29 PRR5L PRTG PSAP PSAPL1 PSD3 PSEN1 PTGER3 PTGES3 PTGFRN PTGR1 PTGR3 PTPRF PURG PWWP2B PXMP4 QKI QSER1 RAB11FIP2 RAC1 RAD50 RAI1 RASA4 RASAL2 RBBP6 RBM47 RC3H1 RCC1L RDH10 REPIN1 REPS2 RER1 RETREG3 RFX3 RHOBTB3 RLIM RNPS1 ROR2 RPN2 RXRA S100A8 S100A9 S1PR3 SACK1G SAMD9L SAP18 SCAF4 SCD SCN4A SCN5A SCNN1A SDC1 SDC3 SDC4 SDF4 SDK2 SEC14L2 SEC16B SEPTIN4 SEPTIN7 SERF2 SERINC2 SERPINA1 SERPINA3 SERPINC1 SETD1A SETD5 SFT2D3 SGSM2 SHANK2 SHB SHMT1 SIAH1 SIPA1L3 SKOR2 SLC25A4 SLC26A2 SLC2A1 SLC2A12 SLC35C1 SLC39A8 SLC4A2 SLC9A6 SLMAP SMAD2 SNX30 SOD2 SORCS3 SOWAHA SOX21 SPATA31A7 SPON2 SPTBN2 SSC5D ST3GAL1 STAT6 STRA6 SULT2A1 SURF4 SVEP1 SYNDIG1L SYT15 TAB1 TAF7 TBX3 TCAF1 TCHHL1 TDRD6 TENM1 TENT5A TF TGFB3 TGFBR3 TGOLN2 THEMIS2 THSD4 TJAP1 TLCD5 TLR6 TMBIM6 TMCC3 TMCO1 TMEM121B TMEM176B TMEM179 TMEM200A TMEM200C TMEM259 TMEM59 TMEM97 TMTC1 TNFRSF13B TNXB TOM1L2 TOP2A TOPORS TOR2A TPBGL TPPP TPRX1 TRAF3 TRIM13 TRIM16 TRIM26 TRIM33 TRIM38 TRIM66 TRMT5 TRMT9B TRPS1 TTL TUBA1C TUBB2B TUBB4B TYSND1 U2AF2 UBASH3B UBE2J2 UBE2M UBE2O UBE3B UBE3C UBP1 UBTF UBXN7 UGGT1 UGT1A9 UGT2B4 UQCC3 USH1G USP17L11 USP17L18 USP27X USP7 VCAN VCPIP1 VHL VKORC1L1 VTN VWA1 WDFY3 WDR81 WEE1 WNK3 WNT2B WRNIP1 XIRP2 XPO5 XPO7 YARS1 YIF1B YTHDF3 ZAR1 ZBTB25 ZBTB35 ZBTB46 ZC3H12B ZC3H4 ZCCHC2 ZDBF2 ZER1 ZFAND3 ZFP62 ZFR2 ZGPAT ZIC2 ZMAT3 ZMYND15 ZNF142 ZNF197 ZNF226 ZNF333 ZNF33A ZNF37A ZNF417 ZNF518B ZNF529 ZNF557 ZNF592 ZNF594 ZNF621 ZNF622 ZNF629 ZNF696 ZNF891 ZNG1E ZSCAN12 ZSWIM9 ZXDC
